Paper: PMC13604073
Source: Rummagene, which extracts columns of genes from supplementary tables. Genes are given as human symbols even where the study used another organism, and not in the table's order.

Column: v1.xml-Table_2-Gene_Symbol
Genes (20): COL2A1, SPARC, MMP13, IL1R1, TYK2, IGFBP6, NTRK1, VEGFA, ACTB, GAPDH, JAK2, NGF, IL1RAP, MMP2, MMP9, RPS18, HP, ADAMTS5, IL1B, ASIC3

Column: v1.xml-Table_6-Osteoarthritis_OA_vs_Control_Joint_Tissue_C-JT
Genes (13): IL1R1, IL1RAP, MMP9, MMP2, HP, NTRK1, IGFBP6, MMP13, VEGFA, JAK2, NGF, COL2A1, TYK2
